Paper: PMC3672780
Gene lists read by software from the paper's tables and supplementary files (Rummagene). Names were converted to human gene symbols, whatever the organism studied; row order is not kept.

Column: fcimb-03-00019.nxml--Gene
Caption: The miR-14**2**  The detailed listing of the 11 genes that appear in the 5 databasesTMEM59ASH1LSTRN3CFL2RGL2LRRC1WASLEHFSH3GLB1CPEB2INPP5A
Genes (11): ASH1L, CFL2, CPEB2, EHF, INPP5A, LRRC1, RGL2, SH3GLB1, STRN3, TMEM59, WASL
